Gene lists read by software from the paper's tables and supplementary files (Rummagene). Names were converted to human gene symbols, whatever the organism studied; row order is not kept.

Genes (5): CIRBP, NLRP3, IL1B, CXCL1, GAPDH
Column: fphar-12-655372.nxml--Genes
Caption: by qPCR using the ChamQ universal SYBR® qPCR Master Mix (Vazyme) and specific primers (**Table 2**)  The sequences of primersGAPDHCIRPNLRP3IL-1βCXCL1

Paper: PMC8103163
